Paper: PMC9279592
Gene lists read by software from the paper's tables and supplementary files (Rummagene). Names were converted to human gene symbols, whatever the organism studied; row order is not kept.

Column: JCMM-26-3913-s002.docx-0-gen
Caption: Given the profound downregulation of miR‐2**1**  Supplementary information 1  Click here for additional data file
Genes (13): HAPLN1, CDH8, TNC, SDC2, FLRT2, PRG4, HTR7, SGCZ, NCAN, CDH2, ELFN2, RELN, ATRN

Column: JCMM-26-3913-s001.docx-0-gene
Caption: expression of n = 160 genes related to the motility and adhesion pathways (Figure **3**)  Supplementary information 3  Click here for additional data file
Genes (47): VIM, PTPN1, IGF1, ITGA4, ACTN1, RHO, ACTR3, FGF2, WASL, CRK, FAP, CFL1, CDC42, MYH9, CTTN, TIMP3, ITGAV, ITGA3, ITGB3, ITGB1, FN1, STAT3, RASA1, EGF, SH3PXD2A, ICAM1, MYLK, ROCK1, PTK2B, ACTR2, RHOA, PIK3CA, LAMC1, MSN, WASF2, TLN1, WIPF1, MYH10, BAIAP2, PTEN, TNC, COL12A1, ARHGEF7, MET, HGF, ACTN3, RND3

Column: JCMM-26-3913-s003.xlsx-Arkusz1-Symbol
Caption: Given the above results, we have evaluated the miR‐**2**  Supplementary information 2  Click here for additional data file
Genes (160): LAMC1, ITGA8, ENAH, CRK, TGFBI, CAPN1, ITGA4, PRKCA, PTK2B, ACTN1, PXN, MMP13, ADAMTS8, ECM1, COL8A1, ARF6, COL16A1, SVIL, IGF1, ITGA3, ADAMTS13, BCAR1, PAK1, ARHGEF7, CDC42, FAP, CTNNB1, RHOB, TIMP1, COL15A1, RHO, SELL, ACTR3, COL1A1, MYLK, ITGAV, SRC, CTNND1, CLEC3B, RHOA, TIMP3, COL12A1, ILK, ANOS1, DIAPH1, PECAM1, ITGAL, VCL, MYL9, CAV1, PTEN, TGFB1, ITGA5, MMP2, IGF1R, COL5A1, SPG7, ITGA6, SELP, VCAN, MYH9, VCAM1, ITGB2, ADAMTS1, LAMA3, PLAUR, RAC1, AKT1, MMP7, MET, COL6A2, PFN1, ITGA1, PIK3CA, ICAM1, EGFR, ARHGDIA, COL11A1, DPP4, HAS1, CTTN, ITGB5, MSN, RND3, PLCG1, CFL1, VIM, LAMA2, COL7A1, CTNNA1, CNTN1, ACTN3, LAMB1, SPARC, SELE, EZR, ROCK1, MMP11, EGF, ITGB4, ACTN4, NCAM1, COL14A1, VEGFA, TIMP2, ITGA2, MAPK1, RAC2, CAPN2, MMP14, SGCE, WASL, MMP3, PTK2, THBS1, WIPF1, FGF2, ITGB1, TLN1, SH3PXD2A, ACTR2, TNC, VTN, WASF2, MMP10, THBS2, BAIAP2, ITGA7, RHOC, VASP, CSF1, PTPN1, MYH10, MMP8, RDX, LIMK1, COL4A2, SPP1, HGF, ITGB3, CCN2, CTNND2, WASF1, PAK4, ITGAM, RASA1, MMP1, LAMA1, COL6A1, CDH1, MMP12, MMP15, FN1, MMP16, MMP9, STAT3, LAMB3, CD44, PLD1, THBS3
